Source: Rummagene, which extracts columns of genes from supplementary tables. Genes are given as human symbols even where the study used another organism, and not in the table's order.

Genes (121): DSP, COG3, NEGR1, SNRPA, BAZ1A, MAX, RPS21, PANK2, LSM1, WDR89, SZRD1, CDYL, GLMP, ANXA11, TPM4, JUP, NUP43, HNRNPU, CPNE3, SF3B1, RTN4RL2, NCBP2, INTS4, ENG, SAFB, PIR, DSG1, PTGR2, EPHX1, PARK7, IPO7, SRRM2, CHAF1B, ZNF428, PRPF3, MAD1L1, MATR3, HDAC1, SRSF10, HNRNPUL1, COX5A, RBM10, SPTBN1, PLEC, UQCC4, SRSF1, ACTL6A, SRSF6, ACTN1, SLC25A20, HMGN3, GSTO1, DDX39B, HNRNPC, CPTP, SP100, SEC11A, SPTAN1, MFAP1, TAPT1, LRRFIP2, ACTN4, NUP58, CALM1, SPRYD4, FAM111B, BRD4, SEZ6L2, MKI67, GLOD4, KEAP1, TMT1A, TPR, DPF2, FAM219A, HDAC2, SFPQ, LMNB1, C1orf35, DDX5, MYO1C, XRCC4, CD47, NOL3, TAF15, NUP153, ATP5PF, TPD52, NUP50, DSC2, PFDN6, BCLAF1, CBX5, TXNRD1, BCL7B, UBXN1, MYO18A, TRA2B, FNBP4, TMEM38B, BLOC1S2, HNRNPF, SRSF7, ZNF593, ANXA6, SLC25A5, AHCYL1, LYAR, SRSF9, IGF2BP1, LIAS, ERH, CD151, DCD, MYO1B, LIMD1, KDM1A, SSRP1, RNF169, TPM2, UBQLN1
Column: 41589_2025_1893_MOESM3_ESM.xlsx-2nd_screen_for_the_TPP-Gene_name

Paper: PMC12463676
